Paper: PMC5732478
Source: Rummagene, which extracts columns of genes from supplementary tables. Genes are given as human symbols even where the study used another organism, and not in the table's order.

Column: fimmu-08-01775.nxml--Gene
Caption: In addition to targeting viral P gene, it’s speculated that miR-**2**  Six downregulated genes from transcriptomic sequencing dataAMPKSTATMMP9EIF4ENLKSTAT3
Genes (5): EIF4E, MMP9, NLK, SOAT1, STAT3
